Paper: PMC5722523
Source: Rummagene, which extracts columns of genes from supplementary tables. Genes are given as human symbols even where the study used another organism, and not in the table's order.

Column: oncotarget-08-96791-s002.xlsx-Sheet1-gene
Caption: of 40 variants in the patient subjected to a process to discover pathogenic mutations (**Supplementary Table 1**)
Genes (5): SPTB, SPTA1, ANK1, EPB42, SLC4A1

Column: oncotarget-08-96791-s002.xlsx-Sheet1-codon
Caption: of 40 variants in the patient subjected to a process to discover pathogenic mutations (**Supplementary Table 1**)
Genes (6): GLYAT, TBX1, ATM, GCA, SERPINA1, GUCY2C
